Gene lists read by software from the paper's tables and supplementary files (Rummagene). Names were converted to human gene symbols, whatever the organism studied; row order is not kept.

Genes (209): ABCA6 ABHD12 ACSL6 ADAM33 ADAMTS1 ADAMTSL1 AGAP1 AHSA1 AK9 ALDH3B1 ALG1 ALG9 ANKLE1 AOAH APOL4 ARFRP1 ATG3 ATG9B B3GNT6 BCL7C BTNL2 C2CD3 C4orf17 CABP1 CBLC CD207 CDCP2 CEP170 CHIA CHST15 CLTCL1 CLYBL CNOT1 CNTNAP3B COL26A1 COL6A2 COL6A5 COPRS COPZ2 CPNE1 CREB3L1 CRISPLD2 CYFIP2 CYP2D7 CYP2F1 DCAF7 DCHS2 DEFB126 DHDH DIXDC1 DNAJC28 DSP DTNBP1 DYDC2 EGF EIF3G EMG1 ETV2 EXOC3L4 EXOC6B FAM220A FES GABRG3 GALNT9 GAS2L1 GDPD4 GLT6D1 GOLGA6L2 GPATCH4 GPSM1 GRM7 HLA-A HLA-DRB1 HNF1A HS3ST6 HSH2D HSPA9 IFI44 IFNL4 IL32 IQSEC1 ITIH1 ITIH5 ITPRID1 KMT2B KRABD3 KRT24 KRTAP19-6 KRTAP4-8 LILRB5 LUC7L3 MAL2 MAPK8IP2 MCF2L METRN METTL17 MMP28 MPV17 MUC19 MUC22 MYL7 MYO15B NATD1 NCAM1 NEDD1 NIT2 NLRC3 NPRL3 NUDT18 OLFM1 OPLAH OR10AD1 OR11G2 OR13C2 OR13C5 OR13C9 OR2B11 OR2G6 OR2T12 OR2T35 OR2T4 OR4L1 OR4Q2 OR52E1 OR52M1 OR5AL1 OR5M1 OR6C1 OR6C76 OR7G3 OR9K2 PCSK6 PEAK3 PGAP6 PGC PHLDB1 PIK3R6 PITX1 PKD1L2 PLCD3 PLEKHA2 PNLIPRP2 POLDIP2 PPM1M PPP1R9B PRAMEF4 PRB3 PRDM15 PRKDC PROSER3 PRSS22 PSG4 PTCHD3 PTPN4 RAB40C RIBC2 RIC3 RIPK3 RNFT2 RYK SBK3 SCAMP1 SCARF2 SHANK2 SIGLEC12 SIM2 SLAIN1 SLC37A4 SLC7A13 SMPD2 SPATA7 SRL SRRM3 SRSF8 SSBP4 STAU2 SULT1C3 TAMM41 TBATA TDG TDP1 TIGD6 TLCD3A TMEM25 TNFRSF12A TOP1MT TPTE2 TREH TRIM15 TRIM29 TRIM5 TSLIG2 TTC39A TXNRD1 USF2 VPS35L VSIG10L WDR41 WNK1 WNT16 ZFYVE19 ZNF211 ZNF480 ZNF516 ZNF598 ZNF66 ZNF852 ZNF880 ZSCAN4
Column: 12864_2019_6226_MOESM3_ESM.xlsx-BTQ016-Genes
Caption: On average, 486 high-impact indels and **3**  Additional file 3: Table S8. Distribution of FS indels and the candidate genes affected

Genes (201): ABHD12 ACSL6 ADAM33 ADAMTS1 ADAMTSL1 AGAP1 AHSA1 AK9 ALDH3B1 ALG1 ALG9 ANKLE1 AOAH AQP12B ARFRP1 ATG3 ATG9B B3GNT6 BTNL2 CABP1 CBLC CD207 CDCP2 CELA1 CEP170 CHIA CHST15 CLTCL1 CLYBL CNOT1 CNTNAP3B COL26A1 COL6A2 COPRS COPZ2 CORO1B CPNE1 CREB3L1 CRISPLD2 CYFIP2 CYP2D7 CYP2F1 DCAF7 DCHS2 DHDH DIXDC1 DNAJC28 DSP DTNBP1 EGF EIF3G EMG1 EPCIP ETV2 EXOC3L4 EXOC6B GABRG3 GAS2L1 GDPD4 GLT6D1 GOLGA6L2 GPATCH4 GPSM1 GRM7 HLA-A HNF1A HS3ST6 HSH2D HSPA9 IFI44 IL32 IQSEC1 ITIH1 ITIH5 ITPRID1 KMT2B KRABD3 KRI1 KRT24 KRTAP19-6 KRTAP29-1 KRTAP4-8 LILRB5 LUC7L3 MAL2 MAPK8IP2 MCF2L MDK METRN METTL17 MMP28 MPV17 MS4A14 MUC19 MUC22 MYL7 MYO15B MYO7A NATD1 NCAM1 NIT2 NLRC3 NPRL3 NUDT18 OLFM1 OPLAH OR11G2 OR13C2 OR13C5 OR13C9 OR2B11 OR2G6 OR2T12 OR2T2 OR2T35 OR2T4 OR4L1 OR4Q2 OR52E1 OR52M1 OR5AL1 OR6C1 OR6C76 OR7G3 OR9K2 PCDHB1 PCDHGA1 PCSK6 PEAK3 PGAP6 PGC PHLDB1 PIK3R6 PKD1L2 PLCD3 PLEKHA2 PMS1 PNLIPRP2 POLDIP2 POLR1B PPFIA4 PPM1M PPP1R9B PRAMEF4 PRB3 PRDM15 PRKDC PROSER3 PRSS22 PSG4 PTCHD3 PTPN4 RAB36 RAB40C RIBC2 RIC3 RYK SBK3 SCAMP1 SCARF2 SCRN3 SHANK2 SIGLEC12 SIM2 SLAIN1 SLC25A22 SLC37A4 SPATA7 SRL SRRM3 SRSF8 SSBP4 STAU2 TAMM41 TBATA TDG TDP1 TIGD6 TLCD3A TMEM25 TOP1MT TPTE2 TREH TRIM15 TRIM29 TSLIG2 TTC39A TTLL2 TXNRD1 USF2 VPS35L VSIG10L WDR41 WNK1 WNT16 ZAN ZNF516 ZNF598 ZNF66 ZNF814 ZNF852
Column: 12864_2019_6226_MOESM3_ESM.xlsx-BTQ038-Genes
Caption: On average, 486 high-impact indels and **3**  Additional file 3: Table S8. Distribution of FS indels and the candidate genes affected

Genes (197): ABCA10 ABCA8 ABHD12 ACSL6 ADAM33 ADAMTS1 ADAMTSL1 AHSA1 AK9 ALDH3B1 ALG1 ALG9 ANKLE1 AOAH APOL4 AQP12B ARHGAP45 ATG3 ATG9B B3GNT6 BCL7C BTNL2 C12orf57 C2CD3 CABP1 CBLC CD207 CDCP2 CELA1 CELA3B CHIA CLTCL1 CLYBL CNOT1 CNTNAP3B COL26A1 COL6A2 COPZ2 CORO1B CREB3L1 CYFIP2 CYP2D7 CYP2F1 DCAF7 DEFB126 DHDH DIXDC1 DSP DTNBP1 EMG1 ETV2 EXOC6B FES FRMD4A GABRG3 GAS2L1 GLT6D1 GOLGA6L2 GPATCH4 GPSM1 GRM7 HLA-A HNF1A HS3ST6 HSH2D HSPA9 IFNL4 IL32 IQSEC1 ITIH1 ITIH5 ITPRID1 KMT2B KRABD3 KRT24 KRTAP19-6 KRTAP29-1 KRTAP4-8 LILRB5 MAL2 MAPK8IP2 MBD2 MCF2L MDK METRN MICU3 MMP28 MPV17 MS4A14 MUC19 MUC22 MYL7 MYO15B MYO7A NATD1 NCAM1 NIT2 NLRC3 NPRL3 NUDT18 OLFM1 OPLAH OR11G2 OR13C2 OR13C5 OR2B11 OR2G6 OR2T12 OR2T35 OR2T4 OR4D6 OR4L1 OR4Q2 OR52B4 OR52E1 OR52M1 OR5AL1 OR6C1 OR6C76 OR7G3 OR9K2 OSGIN2 PCDHB1 PCDHGA1 PCSK6 PEAK3 PGC PHLDB1 PIK3R6 PITX1 PKD1L2 PLCD3 PLEKHA2 PMS1 PNLIPRP2 POLDIP2 POLR1B PPFIA4 PPM1M PPP1R9B PRDM15 PRKDC PROSER3 PRSS22 PTCHD3 PTPN4 RAB36 RAB40C RIBC2 RNFT2 RYK SBK3 SCAMP1 SCARF2 SCRN3 SDHA SHANK2 SIGLEC12 SLAIN1 SLC25A22 SLC37A4 SPAG7 SPATA7 SRL SRRM3 SRSF8 SSBP4 STAU2 TBATA TDG TIGD6 TLCD3A TMEM25 TOP1MT TPTE2 TREH TRIM29 TRIM5 TSLIG2 TTLL2 TUBD1 TXNRD1 UBR4 VPS35L VSIG10L WDR41 WNK1 WNT16 ZAN ZC2HC1C ZFYVE19 ZNF516 ZNF598 ZNF66 ZNF717 ZNF814 ZNF852
Column: 12864_2019_6226_MOESM3_ESM.xlsx-BTQ055-Genes
Caption: On average, 486 high-impact indels and **3**  Additional file 3: Table S8. Distribution of FS indels and the candidate genes affected

Genes (184): ABHD12 ACSL6 ADAM33 ADAMTS1 ADAMTSL1 AHSA1 AK9 ALDH3B1 ALG1 ALG9 ANKLE1 AOAH APOL4 AQP12B ARFRP1 ATG3 ATG9B B3GNT6 C10orf120 C12orf60 C4orf17 CABP1 CASP9 CBLC CCDC159 CD207 CELA1 CHIA CHST15 CLTCL1 CMC2 CNOT1 CNTNAP3B COL26A1 COL6A5 COPZ2 CREB3L1 CST4 CSTB CWH43 CYFIP2 CYP2D7 CYP2F1 DCAF7 DCHS2 DHDH DIXDC1 DNAJC28 DSP DTNBP1 EIF3G EMG1 ETV2 EXOC3L4 EXOC6B FES GAS2L1 GLT6D1 GNRH2 GOLGA6L2 GPATCH4 GRM7 GSDMA HNF1A HNRNPA1L2 HSH2D HSPA9 IL32 IQSEC1 ITIH5 ITPRID1 KIF20B KLHL23 KMT2B KRABD3 KRI1 KRT24 KRTAP19-6 KRTAP29-1 LILRB5 LIPA LRRIQ1 MAL2 MAPK8IP2 MASP2 MCF2L METRN METTL17 MMP28 MPV17 MS4A14 MUC19 MYCT1 MYL7 MYO15B MYO7A NBPF11 NCAM1 NEK3 NIT2 NLRC3 NPLOC4 NPRL3 NUDT18 OLFM1 OPLAH OR11G2 OR2T35 OR2T4 OR4D6 OR4L1 OR4Q2 OR52B4 OR5AL1 OR6C1 OR7G3 OSGIN2 PCSK6 PDE4DIP PGAP6 PGC PHLDB1 PIK3R6 PITX1 PKD1L2 PLCD3 PLEKHA2 PMP22 PNLIPRP2 POLDIP2 PPP1R9B PRB3 PRKDC PROSER3 PRSS22 PSG4 PTCHD3 PTPN4 RAB36 RAB40C RHBG RIBC2 RNFT2 SBK3 SCAMP1 SCARF2 SCML4 SIGLEC12 SLC37A4 SLC41A3 SLC7A13 SMPD2 SPATA7 SRRM3 SRSF8 SSBP4 STAU2 SULT1C3 TDG TIGD6 TLCD3A TMEM25 TNFRSF12A TREH TRIM29 TRIM5 TSLIG2 TSPAN10 TTLL2 TYW3 UBR4 USF2 VSIG10L WDR41 WNK1 WNT16 ZAN ZC2HC1C ZNF480 ZNF516 ZNF598 ZNF717 ZNF852 ZNF880
Column: 12864_2019_6226_MOESM3_ESM.xlsx-MDQ010-Genes
Caption: On average, 486 high-impact indels and **3**  Additional file 3: Table S8. Distribution of FS indels and the candidate genes affected

Genes (170): ABCA10 ABCC10 ACSL6 ADAMTS1 ADAMTSL1 AHSA1 AK9 ALDH3B1 ALG1 ALG9 ANKLE1 AOAH AP1M2 APOL4 AQP12B ARFRP1 ATG3 ATG9B B3GNT6 C10orf120 C12orf60 C4orf17 CABP1 CASP9 CD207 CDCP2 CELA3B CEP170 CHIA CHST15 CLTCL1 CMC2 CNOT1 COL26A1 COL6A5 COPRS CREB3L1 CSTB CYFIP2 CYP2D7 CYP2F1 DCAF7 DCHS2 DEFB126 DHDH DIXDC1 DSP DTNBP1 EIF3G EMG1 ETV2 EXOC3L4 EXOC6B GALNT9 GAS2L1 GNRH2 GOLGA6L2 GPATCH4 GRM7 HNF1A HSH2D HSPA9 IL32 IQSEC1 ITIH5 ITPRID1 KLHL23 KMT2B KRABD3 KRI1 KRT24 KRTAP19-6 KRTAP29-1 LIPA LRRIQ1 MAL2 MAPK8IP2 MASP2 MCF2L MDK METRN MMP28 MOSMO MPV17 MS4A14 MUC19 MYL7 MYO15B MYO7A NATD1 NEK3 NIT2 NLRC3 NPRL3 NUDT18 OLFM1 OPLAH OR11G2 OR2B11 OR2T12 OR2T35 OR2T4 OR4L1 OR52B4 OR5AL1 OR7G3 PDE4DIP PDE6G PGC PHLDB1 PIK3R6 PITX1 PKD1L2 PLCD3 PLEKHA2 PMP22 PNLIPRP2 POLDIP2 POMZP3 PRB3 PRDM15 PRKDC PROSER3 PRSS22 PSG4 PTPN4 RAB36 RAB40C RIBC2 RNFT2 SBK3 SCAMP1 SCARF2 SGF29 SHANK2 SLC25A40 SLC37A4 SLC41A3 SLC7A13 SMPD2 SPATA7 SPTB SRSF8 STAU2 TDG TIGD6 TMEM25 TNFRSF12A TPTE2 TREH TRIM29 TSLIG2 TYW1B TYW3 UBR4 USF2 VPS35L VRK1 VSIG10L WDR41 WNK1 ZAN ZC2HC1C ZFYVE19 ZNF480 ZNF516 ZNF598 ZNF717 ZNF852 ZNF880
Column: 12864_2019_6226_MOESM3_ESM.xlsx-MDQ025-Genes
Caption: On average, 486 high-impact indels and **3**  Additional file 3: Table S8. Distribution of FS indels and the candidate genes affected

Genes (188): ABHD12 ACSL6 ADAM33 ADAMTS1 ADAMTSL1 AHSA1 AK9 ALDH3B1 ALG1 ALG9 ANKLE1 AOAH APOL4 ARFRP1 ASB10 ATG3 ATG9B B3GNT6 C10orf120 C12orf60 CABP1 CASP9 CBLC CCDC159 CD207 CDCP2 CELA1 CELA3B CEP170 CHIA CHST15 CLTCL1 CNOT1 CNTNAP3B COL26A1 COL6A5 COPRS CREB3L1 CST4 CWH43 CYFIP2 CYP2F1 DCAF7 DCHS2 DHDH DIXDC1 DNAJC28 DSP DTNBP1 EMG1 ERGIC1 ETV2 EXOC3L4 EXOC6B FES GABRG3 GAS2L1 GLT6D1 GNRH2 GOLGA6L2 GPATCH4 GRM7 GSDMA HLA-DPB1 HLA-DRB5 HNF1A HNRNPA1L2 HSH2D HSPA9 IFI44 IL32 IQSEC1 ITIH1 ITIH5 ITPRID1 KIF20B KISS1 KLHL23 KMT2B KRABD3 KRI1 KRT24 KRTAP19-6 KRTAP29-1 LIPA LRRIQ1 MAL2 MAPK8IP2 MCF2L MDK METRN METTL17 MMP28 MOSMO MPV17 MS4A14 MUC19 MYCT1 MYL7 MYO15B MYO7A NCAM1 NEK3 NIT2 NLRC3 NLRC5 NPRL3 NUDT18 OLFM1 OPLAH OR11G2 OR13C2 OR13C5 OR2B11 OR2T35 OR2T4 OR4D6 OR4L1 OR4Q2 OR5AL1 OR6C1 OSGIN2 PDE4DIP PGAP6 PGC PHLDB1 PIK3R6 PITX1 PKD1L2 PLCD3 PLEKHA2 PMS1 PNLIPRP2 POLDIP2 PPFIA4 PPM1M PPP1R9B PRB3 PRKDC PROSER3 PRSS22 PSG4 PTCHD3 PTPN4 RAB40C RHBG RIBC2 RNFT2 RYK SBK3 SCAMP1 SCML4 SCRN3 SETBP1 SHANK2 SIGLEC12 SIM2 SLC37A4 SMPD2 SPATA7 SRL SRRM3 SRSF8 STAU2 SULT1C3 TCP11 TDG TIGD6 TLCD3A TMEM25 TOP1MT TREH TRIM29 TRIM5 TSLIG2 TTLL2 UBR4 USF2 VSIG10L WDR41 WNK1 WNT16 ZAN ZNF302 ZNF480 ZNF516 ZNF852 ZNF99
Column: 12864_2019_6226_MOESM3_ESM.xlsx-MDQ045-Genes
Caption: On average, 486 high-impact indels and **3**  Additional file 3: Table S8. Distribution of FS indels and the candidate genes affected

Genes (207): ABCA6 ABHD12 ACOT8 ADAMTS1 ADAMTSL1 AHSA1 AK9 AKR7L ALDH3B1 ALG1 ALG9 ANKLE1 AOAH AP1M2 AP1S3 APOL4 AQP12B ARFRP1 ATG3 ATG9B ATP8B3 B3GNT4 B3GNT6 C12orf60 C4orf17 CABP1 CD207 CELA3B CEP128 CHIA CHST15 CLTCL1 CLYBL COL26A1 COL6A2 COPRS COPZ2 CREB3L1 CYFIP2 CYP2C8 CYP2F1 DCAF7 DCHS2 DEFB126 DHDH DIXDC1 DOK2 DTNBP1 EMG1 EPSTI1 ERGIC1 ETV2 EXOC3L4 EXOC6B FCGBP FES FOLR3 GABRG3 GAS2L1 GLIPR1L2 GMPR GNRH2 GOLGA6L2 GPATCH4 GPSM1 GRM7 HEATR4 HLA-A HLA-DRB1 HNF1A HS3ST6 HSH2D HSPA9 IL32 IQSEC1 IRAK1BP1 ITGB1BP1 ITIH5 KISS1 KLHL23 KMT2B KRABD3 KRT24 KRTAP19-6 KRTAP29-1 KRTAP4-8 LILRB5 LIPA LRRIQ1 MAL2 MAPK8IP2 MCF2L MDK METRN MICU3 MMP28 MOSMO MPV17 MS4A14 MUC19 MUC22 MYL7 MYO15B MYO7A NAT9 NATD1 NCAM1 NEK3 NIBAN3 NIT2 NLRC3 NLRC5 NPRL3 NUDT18 OLFM1 OPLAH OR10H4 OR11G2 OR13C2 OR13C5 OR2T35 OR2T4 OR2W3 OR4L1 OR4Q2 OR52B4 OR5AL1 OR6C76 OR7G3 PCSK6 PGC PHLDB1 PI16 PIK3R6 PKD1L2 PLCD3 PLEKHA2 PNLIPRP2 POLDIP2 POLR1B PPP1R9B PRAMEF4 PRB3 PRDM15 PRKDC PROSER3 PRSS22 PSG4 PSG5 PSMC3IP PTCHD3 PTPN4 RAB40C RC3H2 RIBC2 RYK SAMD1 SBK3 SCAMP1 SCARF2 SETBP1 SGF29 SHANK2 SIGLEC12 SLAIN1 SLC37A4 SPATA7 SRL SRRM3 SRSF8 SSBP4 STAU2 SULT1C3 TAMM41 TCP11 TDG TFB1M TGIF1 TIGAR TIGD6 TLCD3A TMEM25 TNFRSF12A TOP1MT TPSD1 TPTE2 TREH TRIM29 TRIM5 TSLIG2 TYW1B UBR4 UPP2 VSIG10L WDR43 WNK1 ZAN ZNF280A ZNF480 ZNF516 ZNF598 ZNF66 ZNF717 ZNF730 ZNF852 ZNF880 ZNF99
Column: 12864_2019_6226_MOESM3_ESM.xlsx-SMI018-Genes
Caption: On average, 486 high-impact indels and **3**  Additional file 3: Table S8. Distribution of FS indels and the candidate genes affected

Genes (190): ABHD12 ACSL6 ADAMTSL1 AHSA1 AK9 ALDH3B1 ALG1 ALG9 ANKLE1 AOAH APOL4 ARFRP1 ATG3 ATG9B B3GNT6 BCL7C C10orf120 C12orf60 C4orf17 CABP1 CBLC CCDC159 CD207 CDCP2 CELA3B CEP170 CHIA CHST15 CLDN16 CLTCL1 CLYBL CNOT1 COL26A1 COL6A2 COL6A5 COPZ2 CREB3L1 CYFIP2 CYP2F1 DCAF7 DCHS2 DHDH DIXDC1 DNAJC28 DSP DTNBP1 EGF EIF3G EMG1 ERGIC1 ETV2 EXOC3L4 EXOC6B GAS2L1 GDPD4 GOLGA6L2 GPATCH4 GRIA1 GRM7 GRTP1 HLA-DRB1 HNF1A HNRNPA1L2 HS3ST6 HSH2D HSPA9 IFI44 IQSEC1 ITIH5 KLHL23 KMT2B KRABD3 KRT24 KRTAP19-6 KRTAP29-1 KRTAP4-8 MAL2 MAPK8IP2 MCF2L METRN MICU3 MMP28 MPV17 MS4A14 MUC19 MUC22 MYL7 MYO15B NAT9 NATD1 NCAM1 NEK3 NIBAN3 NIT2 NLRC3 NME4 NOL8 NPRL3 NUDT18 NUP85 OLFM1 OPLAH OR11G2 OR2T12 OR2T2 OR2T35 OR2T4 OR2W3 OR4L1 OR4Q2 OR5AL1 OR6C1 OR7G3 PCNT PCSK6 PDE4C PEAK3 PGC PHLDB1 PIK3R6 PITX1 PKD1L2 PLA2G4D PLCD3 PLEKHA2 PNLIPRP2 POLDIP2 POLR1B PPP1R9B PRAMEF4 PRB3 PRDM15 PRKDC PROSER3 PRSS22 PSG4 PSG5 PTPN4 RAB36 RAB40C RHBG RIBC2 ROM1 RRM2B RYK SBK3 SCAMP1 SCARF2 SETBP1 SHANK2 SIGLEC12 SLAIN1 SLC37A4 SLC41A3 SLC7A13 SPATA7 SPI1 SRL SRRM3 SRSF8 SSBP4 STAU2 TDG TIGD6 TLCD3A TMEM235 TMEM25 TNFRSF12A TOP1MT TPSD1 TPTE2 TREH TRIM29 TRIM5 TSLIG2 UBR4 UPP2 VRK1 VSIG10L WDR41 WNK1 WWTR1 ZAN ZFYVE19 ZNF516 ZNF589 ZNF598 ZNF66 ZNF717 ZNF852
Column: 12864_2019_6226_MOESM3_ESM.xlsx-SMI034-Genes
Caption: On average, 486 high-impact indels and **3**  Additional file 3: Table S8. Distribution of FS indels and the candidate genes affected

Genes (199): ABHD12 ACOT8 ADAMTS1 ADAMTSL1 AHSA1 AK9 ALDH3B1 ALG1 ALG9 ANKLE1 AOAH AP1M2 AP1S3 APOL4 AQP12B ARFRP1 ATG3 ATG9B ATP8B3 B3GNT4 B3GNT6 BCL7C C10orf120 C12orf60 C4orf17 CABP1 CBLC CD207 CELA3B CEP128 CHIA CHST15 CLTCL1 CLYBL CNOT1 CNTNAP3B COL26A1 COL6A2 COPRS COPZ2 CREB3L1 CYFIP2 CYP2F1 DCAF7 DCHS2 DIXDC1 DNAJC28 DSP DTNBP1 EGF EIF3G EMG1 ETV2 EXOC3L4 EXOC6B FES FOLR3 GABRG3 GAS2L1 GDPD4 GLIPR1L2 GMPR GNRH2 GOLGA6L2 GPATCH4 GRIA1 GRM7 HEATR4 HNF1A HSH2D HSPA9 IFI44 IL32 IQSEC1 ITGB1BP1 ITIH5 KLHL23 KMT2B KRABD3 KRT24 KRTAP19-6 KRTAP29-1 KRTAP4-8 LILRB5 LIPA MAL2 MAPK8IP2 MCF2L MDK METRN MMP28 MPV17 MS4A14 MUC19 MUC22 MYL7 MYO15B MYO7A NAT9 NATD1 NCAM1 NEK3 NIBAN3 NIT2 NLRC3 NME4 NPRL3 NUDT18 NUP85 OLFM1 OPLAH OR11G2 OR2T12 OR2T2 OR2T35 OR2T4 OR2W3 OR4L1 OR4Q2 OR5AL1 OR6C1 PCSK6 PDE4C PGC PHLDB1 PIK3R6 PITX1 PKD1L2 PLCD3 PLEKHA2 PNLIPRP2 POLDIP2 POLR1B PPP1R9B PRAMEF4 PRB3 PRDM15 PRKDC PROSER3 PRSS22 PSG4 PSG5 PTCHD3 PTPN4 RAB36 RAB40C RC3H2 RHBG RIBC2 RYK SBK3 SCAMP1 SCARF2 SETBP1 SGF29 SHANK2 SIGLEC12 SLAIN1 SLC37A4 SLC41A3 SPATA7 SRL SRRM3 SRSF8 SSBP4 STAU2 SULT1C3 TAMM41 TDG TFB1M TIGAR TIGD6 TLCD3A TMEM235 TMEM25 TNFRSF12A TOP1MT TPSD1 TPTE2 TREH TRIM29 TRIM5 TSLIG2 UBR4 UPP2 VSIG10L WDR41 WNK1 ZAN ZFYVE19 ZNF280A ZNF480 ZNF516 ZNF589 ZNF598 ZNF66 ZNF730 ZNF852 ZNF99
Column: 12864_2019_6226_MOESM3_ESM.xlsx-SMI041-Genes
Caption: On average, 486 high-impact indels and **3**  Additional file 3: Table S8. Distribution of FS indels and the candidate genes affected

Genes (183): ABHD12 ACSL6 ADAMTS1 AHSA1 AK9 ALDH3B1 ALG1 ALG9 ANKLE1 AOAH APOL4 ARFRP1 ASB10 ATG3 ATG9B B3GNT6 CABP1 CD207 CDCP2 CELA1 CEP170 CHIA CHST15 CLTCL1 CLYBL CNTNAP3B COL26A1 COL6A5 COPRS COPZ2 CREB3L1 CYFIP2 CYP2C8 CYP2D7 CYP4B1 DCAF7 DCHS2 DEFB126 DHDH DIXDC1 DPP7 DSP DTNBP1 EMG1 ERGIC1 ETV2 EXO5 EXOC3L4 EXOC6B FAM177B FAM47E-STBD1 GALNT9 GAS2L1 GOLGA6L2 GPATCH4 GRM7 HLA-A HNF1A HS3ST6 HSH2D HSPA9 IFI44 IL32 IQSEC1 IRAK1BP1 ITIH5 KATNB1 KISS1 KLHL23 KMT2B KRABD3 KRT24 KRTAP19-6 KRTAP29-1 KRTAP4-8 LIPA LOXL4 LRRIQ1 MAL2 MAPK8IP2 MCF2L MDK METRN MICU3 MMP28 MPV17 MUC19 MYCT1 MYL7 MYO15B MYO7A NATD1 NCAM1 NEK3 NIT2 NLRC3 NLRC5 NPRL3 NUDT18 NUP93 OLFM1 OPLAH OR10H4 OR11G2 OR13C2 OR13C5 OR2T2 OR2T35 OR2T4 OR4L1 OR4Q2 OR5AL1 OR5H15 PAX1 PCSK6 PEAK3 PER3 PGC PHLDB1 PIK3R6 PITX1 PKD1L2 PLCD3 PLEKHA2 PNLIPRP2 POLDIP2 PPP1R9B PRB3 PRDM15 PRKDC PROSER3 PRSS22 PSG4 PTCHD3 RAB40C RECQL4 RHBG RIBC2 RLN3 RNFT2 RYK SAMD1 SBK3 SCAMP1 SCARF2 SCML4 SETBP1 SHANK2 SIGLEC12 SIM2 SLAIN1 SLC37A4 SLC41A3 SLC7A13 SPATA7 SRRM3 SRSF8 SSBP4 STAU2 TATDN1 TCP11 TDG TIGD6 TLCD3A TMEM25 TPTE2 TREH TRIM29 TRIM5 TSLIG2 USF2 VSIG10L WDR41 WWTR1 ZAN ZFYVE19 ZNF175 ZNF480 ZNF516 ZNF598 ZNF66 ZNF717 ZNF852
Column: 12864_2019_6226_MOESM3_ESM.xlsx-NB07-Genes
Caption: On average, 486 high-impact indels and **3**  Additional file 3: Table S8. Distribution of FS indels and the candidate genes affected

Genes (183): ABCA10 ABHD12 ADAMTS1 ADAMTSL1 AGAP6 AHSA1 AK9 ALDH3B1 ALG9 ANKLE1 AOAH AP1S3 APOL4 AQP12B ARFRP1 ARHGAP45 ARHGEF15 ATG3 ATG9B B3GNT6 C4orf17 CABP1 CBLC CCDC88C CD207 CDCP2 CEL CELA1 CEP170 CHIA CLTCL1 CLYBL CNOT1 COL26A1 COL6A5 COPRS COPZ2 CREB3L1 CYFIP2 CYP2C8 DCAF7 DCHS2 DEFB126 DHDH DIXDC1 DTNBP1 EMG1 EMP1 EPCAM ERGIC1 ETV2 EXOC6B GAS2L1 GDPD4 GLT6D1 GNRH2 GOLGA6L2 GPATCH4 GRM7 HLA-A HLA-DRB1 HNF1A HS3ST6 HSH2D HSPA9 IL32 IQSEC1 ITIH5 ITPRID1 KISS1 KMT2B KRABD3 KRTAP19-6 KRTAP29-1 KRTAP4-8 LIPA MAL2 MAPK8IP2 MCF2L MDK METRN METTL17 MICU3 MMP28 MPV17 MS4A14 MUC19 MUC22 MYL7 MYO15B MYO7A NATD1 NCAM1 NEK3 NIT2 NLRC3 NPRL3 NUDT18 OLFM1 OPLAH OR10AD1 OR13C2 OR13C5 OR1L3 OR2B11 OR2T12 OR2T2 OR2T35 OR2T4 OR4L1 OR4Q2 OR5AL1 OR6C1 OR9K2 PCSK6 PEAK3 PGC PHLDB1 PIK3R6 PITX1 PKD1L2 PLCD3 PLEKHA2 PMS1 PNLIPRP2 POLDIP2 PPFIA4 PPP1R15A PPP1R9B PRAMEF4 PRDM15 PRKDC PROSER3 PRSS22 PTCHD3 PTPN4 RAB36 RAB40C RHBG RIBC2 RYK SBK3 SCAMP1 SCARF2 SHANK2 SIM2 SLAIN1 SLC37A4 SLC7A13 SMPD2 SPATA31E1 SPATA7 SPTB SRRM3 SRSF8 SSBP4 STAU2 TAMM41 TCP11 TLCD3A TMEM161B TOP1MT TPTE2 TREH TRIM29 TRIM5 TSLIG2 TYW1B UBR4 VPS35L VSIG10L WDR41 WNT16 ZAN ZFYVE19 ZNF211 ZNF280A ZNF480 ZNF516 ZNF527 ZNF598 ZNF717 ZNF852
Column: 12864_2019_6226_MOESM3_ESM.xlsx-NB08-Genes
Caption: On average, 486 high-impact indels and **3**  Additional file 3: Table S8. Distribution of FS indels and the candidate genes affected

Genes (189): ABCA10 ACSL6 ADAMTS1 ADAMTSL1 AGAP6 AHSA1 AK9 ALDH3B1 ALG1 ALG9 ANKLE1 AOAH AP1S3 APOL4 AQP12B ARHGAP45 ARHGEF15 ASB10 ATG3 ATG9B B3GNT6 C4orf17 CABP1 CCDC88C CD207 CDCP2 CEL CELA1 CEP170 CHIA CHST15 CLTCL1 CLYBL CNTNAP3B COL26A1 COPRS COPZ2 CORO1B CREB3L1 CYFIP2 CYP2C8 CYP2D7 CYP4B1 DCAF7 DCHS2 DEFB126 DHDH DIXDC1 DPP7 DSP DTNBP1 EMG1 EMP1 EPCAM ERGIC1 ETV2 EXO5 EXOC3L4 EXOC6B FAM47E-STBD1 GAS2L1 GDPD4 GLT6D1 GOLGA6L2 GPATCH4 GRM7 HLA-DRB1 HNF1A HS3ST6 HSH2D HSPA9 IL32 IQSEC1 ITIH5 KISS1 KLHL23 KMT2B KRABD3 KRT24 KRTAP19-6 KRTAP29-1 KRTAP4-8 LILRB5 MAL2 MAPK8IP2 MCF2L MDK METRN METTL17 MMP28 MPV17 MUC19 MYL7 MYO15B NATD1 NCAM1 NEK3 NIT2 NLRC3 NPRL3 NUDT18 OLFM1 OPLAH OR10AD1 OR10H4 OR11G2 OR13C2 OR13C5 OR1L3 OR2B11 OR2T12 OR2T4 OR4L1 OR4Q2 OR5AL1 OR5H15 OR6C1 OR9K2 PAX1 PCSK6 PEAK3 PER3 PGC PHLDB1 PIK3R6 PKD1L2 PLCD3 PLEKHA2 PMS1 PNLIPRP2 POLDIP2 POLR1B PPP1R9B PRDM15 PRKDC PROSER3 PRSS22 PSG4 PTCHD3 PTPN4 RAB36 RAB40C RHBG RIBC2 RNFT2 RYK SAMD1 SBK3 SCAMP1 SCARF2 SCML4 SETBP1 SHANK2 SIGLEC12 SLAIN1 SLC37A4 SLC7A13 SMPD2 SPATA7 SPTB SRRM3 SRSF8 SSBP4 STAU2 TDG TIGD6 TLCD3A TMEM25 TOP1MT TPTE2 TREH TRIM29 TRIM5 TSLIG2 USF2 VPS35L VSIG10L WDR41 WNT16 ZAN ZFYVE19 ZNF211 ZNF280A ZNF480 ZNF516 ZNF598 ZNF66 ZNF717 ZNF852
Column: 12864_2019_6226_MOESM3_ESM.xlsx-NB09-Genes
Caption: On average, 486 high-impact indels and **3**  Additional file 3: Table S8. Distribution of FS indels and the candidate genes affected

Genes (191): ABHD12 ADAMTS1 ADAMTSL1 AGAP1 AGAP6 AHSA1 AK9 ALDH3B1 ALG1 ALG9 ANKLE1 AOAH AP1S3 APOL4 AQP12B ARFRP1 ASB10 ATG3 ATG9B B3GNT6 CABP1 CD207 CDCP2 CELA1 CHIA CHST15 CLTCL1 CLYBL CMC2 CNOT1 COL26A1 COPRS COPZ2 CORO1B CREB3L1 CWH43 CYFIP2 CYP2C8 CYP2D7 DCAF7 DDX52 DEFB126 DHDH DIXDC1 DSP DTNBP1 EMG1 EPCAM ETV2 EXOC3L4 EXOC6B GALNT8 GAS2L1 GLT6D1 GNRH2 GOLGA6L2 GPATCH4 GRIN3B GRM7 H6PD HLA-A HNF1A HSH2D HSPA9 IL32 IQSEC1 ITIH5 KISS1 KMT2B KRABD3 KRTAP19-6 KRTAP4-8 LILRB5 LIPA MAL2 MAPK8IP2 MCF2L METTL17 MICU3 MLPH MMP28 MPV17 MS4A14 MUC19 MUC22 MYL7 MYO7A NATD1 NAV2 NCAM1 NCOA4 NDUFB5 NEK3 NIT2 NLRC3 NLRC5 NME4 NPRL3 NUDT18 NUP85 NUP93 OBP2A OLFM1 OPLAH OR10AD1 OR11G2 OR13C2 OR13C5 OR2B11 OR2T2 OR2T35 OR2T4 OR4L1 OR4Q2 OR52B4 OR5AL1 OR5M1 OR6C1 OXGR1 PCSK6 PDE4C PEAK3 PHLDB1 PIK3R6 PITX1 PKD1L2 PLCD3 PLEKHA2 PMP22 PNLIPRP2 POLDIP2 POLR1B PP2D1 PPP1R9B PRB3 PRDM15 PRKDC PROSER3 PRSS22 PSG4 PTPN4 RAB36 RAB40C RIBC2 RLN3 RNFT2 RP1L1 RYK SAMD1 SBK3 SCAMP1 SCARF2 SCML4 SETBP1 SGF29 SIGLEC12 SLAIN1 SLC37A4 SLC41A3 SPAG6 SPATA7 SRRM3 SRSF8 SSBP4 STAU2 TATDN1 TDG TIGD6 TLCD3A TNFRSF12A TOP1MT TPTE2 TREH TRIM29 TRIM5 TSLIG2 UBR4 VSIG10L WDR41 WDR97 WNK1 ZAN ZFYVE19 ZNF516 ZNF598 ZNF66 ZNF667 ZNF7 ZNF717 ZNF852 ZNF880
Column: 12864_2019_6226_MOESM3_ESM.xlsx-NB10-Genes
Caption: On average, 486 high-impact indels and **3**  Additional file 3: Table S8. Distribution of FS indels and the candidate genes affected

Genes (214): ABHD12 ADAMTS1 ADAMTSL1 AHSA1 AK9 ALDH3B1 ALG1 ALG9 ANKLE1 AOAH APOL4 AQP12B ARFRP1 ARHGAP45 ATG3 ATG9B B3GNT6 BEST3 C4orf17 CABP1 CCDC159 CCDC90B CD163L1 CD207 CDCP2 CELA1 CELA3B CEP170 CHIA CHST15 CIMIP5 CLTCL1 CLYBL CMC2 CNOT1 COL26A1 COL6A5 COPRS COPZ2 CREB3L1 CTDSPL CWH43 CYFIP2 CYP2F1 CYP2J2 CYP4B1 DCAF7 DCHS2 DEFB126 DHDH DIXDC1 DSP DTNBP1 EGF EMG1 EPCAM ERGIC1 ETV2 EXOC6B FES FOLR3 GALNT8 GALNT9 GAS2L1 GDPD4 GNRH2 GOLGA6L2 GPATCH4 GRM7 GRTP1 HNF1A HS3ST6 HSH2D HSPA9 IFI44 IGSF9B IL32 IQSEC1 ITIH5 KISS1 KLHL23 KMT2B KRABD3 KRI1 KRT24 KRTAP19-6 KRTAP29-1 LILRB5 LIPA MAL2 MAN2B2 MAPK8IP2 MCF2L MDK METRN METTL17 MICU3 MMP28 MPV17 MS4A14 MUC19 MYCT1 MYL7 MYO15B NATD1 NAV2 NCAM1 NDUFB5 NEK3 NIT2 NLRC3 NME4 NPRL3 NUDT18 NUP93 OBP2A OLFM1 OPLAH OR10AD1 OR11G2 OR13C2 OR13C5 OR2A12 OR2B11 OR2T2 OR2T4 OR4L1 OR4Q2 OR52B4 OR52E1 OR52M1 OR5AL1 OR6C1 OR7G3 OXGR1 PCSK6 PEAK3 PGC PHLDB1 PIK3R6 PITX1 PKD1L2 PLCD3 PLEKHA2 PMS1 PNLIPRP2 POLDIP2 POLR1B PPP1R9B PRAMEF4 PRB3 PRDM15 PRKDC PROSER3 PRSS22 PSG4 PSG8 PTCHD3 PTPN4 RAB36 RAB40C RIBC2 RNFT2 RYK SAMD1 SBK3 SCAMP1 SCARF2 SDHA SETBP1 SGF29 SIGLEC12 SLAIN1 SLC16A7 SLC22A10 SLC37A4 SLC7A13 SNF8 SPAG11B SPATA7 SPI1 SPTB SRL SRRM3 SRSF8 SSBP4 STAU2 TAMM41 TATDN1 TCP11 TDG TIGD6 TLCD3A TMEM25 TOP1MT TPTE2 TREH TRIM29 TRIM5 TSLIG2 TYW1B VPS35L VSIG10L WNK1 ZAN ZFYVE19 ZNF133 ZNF480 ZNF516 ZNF527 ZNF598 ZNF717 ZNF852 ZNF880
Column: 12864_2019_6226_MOESM3_ESM.xlsx-NB11-Genes
Caption: On average, 486 high-impact indels and **3**  Additional file 3: Table S8. Distribution of FS indels and the candidate genes affected

Genes (204): ABHD12 ADAMTS1 AGAP1 AK9 ALDH3B1 ALG1 ALG9 ANKLE1 AOAH AP1S3 APOL4 AQP12B ARFRP1 ASB10 ATG3 ATG9B B3GNT6 BEST3 C4orf17 CABP1 CCDC159 CD163L1 CD207 CDCP2 CELA3B CEP170 CHIA CHST15 CLTCL1 CNOT1 CNTNAP3B COL26A1 COL6A5 COPRS COPZ2 CREB3L1 CTDSPL CWH43 CYFIP2 CYP2C8 CYP2D7 CYP2J2 CYP4B1 DCAF7 DCHS2 DEFB126 DHDH DIXDC1 DSP DTNBP1 EMG1 EPCAM ETV2 EXOC3L4 EXOC6B GALNT8 GAS2L1 GDPD4 GNRH2 GOLGA6L2 GPATCH4 GRIN3B GRM7 GRTP1 H6PD HNF1A HS3ST6 HSH2D HSPA9 IFI44 IL32 IQSEC1 ITIH5 KISS1 KLHL23 KMT2B KRABD3 KRT24 KRTAP19-6 KRTAP29-1 LIPA MAL2 MAN2B2 MAPK8IP2 MCF2L MDK METTL17 MICU3 MLPH MPV17 MS4A14 MUC19 MYL7 MYO15B NATD1 NAV2 NCAM1 NCOA4 NDUFB5 NEBL NEK3 NIT2 NLRC3 NLRC5 NME4 NPRL3 NUDT18 NUP93 OLFM1 OPLAH OR11G2 OR13C2 OR13C5 OR2A12 OR2B11 OR2T35 OR2T4 OR4L1 OR4Q2 OR52B4 OR52E1 OR5AL1 OR6C1 OXGR1 PCSK6 PDE4C PGC PHLDB1 PIK3R6 PITX1 PKD1L2 PLCD3 PLEKHA2 PMP22 PMS1 PNLIPRP2 POLDIP2 POLR1B PP2D1 PPP1R9B PRB3 PRDM15 PRKDC PROSER3 PRSS22 PSG4 PSG8 PTCHD3 PTPN4 RAB36 RAB40C RIBC2 RNFT2 RYK SAMD1 SBK3 SCAMP1 SCARF2 SCML4 SDHA SETBP1 SGF29 SIGLEC12 SLAIN1 SLC16A7 SLC22A10 SLC37A4 SLC41A3 SLC7A13 SNF8 SPAG11B SPAG6 SPI1 SRRM3 SRSF8 SSBP4 STAU2 TAMM41 TATDN1 TCP11 TDG TIGD6 TLCD3A TOP1MT TPTE2 TREH TRIM29 TRIM5 TSLIG2 UBR4 VSIG10L WDR41 WDR97 ZAN ZFYVE19 ZNF516 ZNF527 ZNF598 ZNF66 ZNF667 ZNF7 ZNF717 ZNF852 ZNF880
Column: 12864_2019_6226_MOESM3_ESM.xlsx-NB12-Genes
Caption: On average, 486 high-impact indels and **3**  Additional file 3: Table S8. Distribution of FS indels and the candidate genes affected

Genes (31): ACAP3 AP2A2 ARHGEF18 CACNA1B CACNA1C CEP89 COL23A1 DBNDD1 EXD3 GPI GXYLT1 KCNH7 KCNJ6 KCNMA1 KMT2C LINGO1 LRRC27 MUC3A MUC5AC MYO1E NXPE1 OR2T1 PCSK5 PRIM2 PRKCA PTPRN2 RBPMS RGS17 SENP5 SH3RF3 TMEM242
Column: 12864_2019_6226_MOESM4_ESM.xlsx-OA-CNVs-Gene
Caption: NB-CNVs, than those shared between these two groups (227 MLS-CNVs) (Fig. 2b; Additional file **4**)  Additional file 4: Table S15. CNVs sharing across the native Malaysian trios

Genes (8): COL23A1 COL5A1 COMMD9 ESPNL NTM REV3L UNC5C XIRP2
Column: 12864_2019_6226_MOESM4_ESM.xlsx-NGO-CNVs-Gene
Caption: NB-CNVs, than those shared between these two groups (227 MLS-CNVs) (Fig. 2b; Additional file **4**)  Additional file 4: Table S15. CNVs sharing across the native Malaysian trios

Genes (43): AFAP1 AGRN AP2A2 ARHGEF18 CACNA1B CACNA1C CDHR2 CELF2 CEP89 COL23A1 DCLK1 DLC1 ELMOD1 EPPK1 EXD3 GPI GRID2 GSG1L GXYLT1 LINGO1 LRRC27 MICAL3 MUC19 MUC3A MUC5AC MUC5B MYO1E NTRK3 NXPE1 PAXIP1 PCSK5 PHRF1 PITPNC1 PRIM2 PRKCA RBPMS SENP5 SH3RF3 SLC6A12 SNX16 TMEM242 WDR25 WDR7
Column: 12864_2019_6226_MOESM4_ESM.xlsx-NB_CNVs-Gene
Caption: NB-CNVs, than those shared between these two groups (227 MLS-CNVs) (Fig. 2b; Additional file **4**)  Additional file 4: Table S15. CNVs sharing across the native Malaysian trios

Paper: PMC6852992
